Paper: PMC9796061 (part 1 of 4)
Source: Rummagene, which extracts columns of genes from supplementary tables. Genes are given as human symbols even where the study used another organism, and not in the table's order.

Column: JLB-112-969-s002.xlsx-Suppl_Table_5A_-_Transcr_Reg-Transcriptional_Regulator
Caption: contains the IPA canonical pathways for each myeloid cluster predicted by the DEGs. Table **S5**  Supplementary Table S5  Click here for additional data file
Genes (180): ATF2, ATF3, ATF4, BACH2, BCL3, BCL6, BHLHE40, BRCA1, CBFB, CCND1, CDKN2A, CEBPA, CEBPB, CEBPD, CEBPE, CITED2, CLOCK, COPS5, CREB1, CREBBP, CREM, CTNNB1, DACH1, DDIT3, E2F1, EBF1, ECSIT, EGR1, EHF, ELF4, ELK1, EP300, EPAS1, ERG, ETS2, ETV4, ETV5, EZH2, FOS, FOSL1, FOXL2, FOXM1, FOXO1, FOXO3, FOXO4, FOXP3, GATA1, GATA3, GFI1, GLI1, GPS2, HDAC1, HDAC3, HIF1A, HLX, HMGA1, HMGB1, HNF4A, HOXA10, HOXA9, HSF1, HTT, ID2, ID3, IKZF1, IKZF3, ILF3, IRF1, IRF2, IRF3, IRF4, IRF5, IRF7, IRF8, JUN, JUNB, KDM5B, KLF2, KLF3, KLF4, KLF5, KLF6, LDB1, LMO2, MAFB, MAML1, MAX, MEF2C, MEOX2, MITF, MRTFA, MRTFB, MSC, MYB, MYC, MYCN, MYOD1, NCOA2, NFAT5, NFATC2, NFE2L2, NFKB1, NFKB2, NFKBIA, NFYA, NKX2-3, NONO, NOTCH1, NUPR1, PAX5, PDX1, PML, POU2AF1, POU2F2, POU5F1, PPARGC1A, PPRC1, PRDM1, PRDM16, RB1, REL, RELA, RELB, RUNX1, RUNX2, RUNX3, SATB1, SIRT1, SMAD1, SMAD3, SMAD4, SMAD7, SMARCA4, SMARCA5, SNAI1, SOX2, SP1, SP110, SP3, SPI1, SPIB, SQSTM1, SREBF1, SREBF2, SRF, STAT1, STAT3, STAT4, STAT5A, STAT6, TAL1, TARDBP, TBX21, TCF3, TCF4, TCF7, TCF7L2, TFAP2A, TFEB, TGFB1I1, TP53, TP63, TP73, TRIM24, TSC22D3, TWIST1, TWIST2, USF2, VDR, VHL, WT1, WWTR1, XBP1, YAP1, YBX1, ZBTB16, ZEB1, ZEB2, ZFP36, ZNF148

Column: JLB-112-969-s002.xlsx-Suppl_Table_5B_-_Cytokine-Cytokine
Caption: contains the IPA canonical pathways for each myeloid cluster predicted by the DEGs. Table **S5**  Supplementary Table S5  Click here for additional data file
Genes (63): C5, CCL2, CCL5, CD40LG, CNTF, CSF1, CSF2, CSF3, CX3CL1, CXCL12, CXCL8, EBI3, EDN1, EPO, FLT3LG, IFNA2, IFNA4, IFNB1, IFNE, IFNG, IFNL1, IL10, IL11, IL12A, IL12B, IL13, IL15, IL17A, IL18, IL1A, IL1B, IL1RN, IL2, IL21, IL22, IL27, IL3, IL32, IL33, IL36A, IL4, IL5, IL6, IL7, IL9, LIF, MIF, NAMPT, OSM, PF4, PRL, SCGB1A1, SPP1, THPO, TNF, TNFSF10, TNFSF11, TNFSF12, TNFSF13B, TNFSF15, WNT1, WNT3A, WNT5A

Column: JLB-112-969-s002.xlsx-Suppl_Table_5C_-_Growth_Factor-Growth_Factor
Caption: contains the IPA canonical pathways for each myeloid cluster predicted by the DEGs. Table **S5**  Supplementary Table S5  Click here for additional data file
Genes (36): AGT, ANGPT2, BDNF, BMP10, BMP4, BMP7, CCN2, CCN5, EGF, FGF1, FGF10, FGF2, FGF7, GDF15, GDF2, GH1, HBEGF, HGF, IGF1, IGF2, INHBA, JAG1, JAG2, KITLG, LEP, MDK, MST1, NGF, NODAL, NRG1, PDGFB, TGFA, TGFB1, TGFB2, TGFB3, VEGFA

Column: JLB-112-969-s003.xlsx-Clusters_7_9-CLUSTER_7
Caption: workbooks are included in the online material. Table S1 contains the scRNA‐seq metrics. Table **S2**  Supplementary Table S2  Click here for additional data file
Genes (199): ACAP1, ACOT11, ADAM23, AKAP5, ANLN, APBA2, ASPM, BCAS4, BCL11B, BICDL1, BIRC5, CA1, CA6, CALY, CAMK4, CARMIL2, CCNB2, CD160, CD2, CD226, CD247, CD38, CD3D, CD3E, CD3G, CD5, CD6, CD69, CD7, CD70, CD8B, CD96, CDC20, CDCA5, CDK1, CENPF, CEP55, CGA, CLEC2D, CLIC5, CLNK, CLSPN, CMA1, COL11A1, CRTAM, CST7, CTLA4, CTSW, CXCR6, DIAPH3, DLGAP5, DPEP1, DPEP2, DPP4, DUSP4, E2F8, EOMES, ETS1, FASLG, FCRL6, FGFBP2, FOXM1, FSD1, GATA3, GFI1, GNLY, GPR171, GPR174, GPR18, GPR88, GRAP2, GTSE1, GZMA, GZMB, GZMH, GZMK, GZMM, HOPX, HPSE, HS3ST3B1, ICOS, IFNG, IFNL1, IKZF3, IL12RB2, IL18R1, IL2RB, IL2RG, IL4, ITGB7, ITK, JAKMIP1, JAKMIP2, KCNA3, KIAA1671, KIF11, KIF14, KIF15, KIF4A, KIR2DL4, KLRB1, KLRC1, KLRC2, KLRC3, KLRD1, KLRF1, KLRG1, LAT, LAX1, LCK, LTB, LY9, MATK, MCOLN2, MCTP2, MKI67, MPZL3, MYBL2, MYRF, NCAPG, NCR1, NCR3, NKG7, NLRC3, NSG1, NTRK1, NUSAP1, PCLAF, PDGFD, PLEKHN1, PRC1, PRF1, PRKCQ, PRR5, PRSS57, PTGDR, PTPN22, PTPN4, PTPRCAP, PTTG1, PVRIG, PYHIN1, RAB27B, RAB37, RASGEF1A, RASGRP1, RGS9, RRAS2, RRM2, S1PR5, SAMD3, SEPTIN1, SGO2, SH2D1A, SH2D1B, SH2D2A, SH2D4A, SIDT1, SIRPG, SIT1, SKAP1, SLA2, SLAMF1, SLAMF6, SLC37A1, SLCO4C1, SPC25, SPINK2, STAT4, STMN1, SYTL1, SYTL2, TBX21, TC2N, TCF7, TENT5C, THEMIS, THY1, TIGIT, TK1, TNFSF14, TNIK, TOP2A, TOX, TPX2, TSPAN2, TSPAN32, TUBA4A, TXK, UBASH3A, UBE2C, VIPR2, WFDC2, XCL1, ZBED2, ZBTB32, ZG16, ZNF683, ZNF827

Column: JLB-112-969-s003.xlsx-Clusters_7_9-CLUSTER_9
Caption: workbooks are included in the online material. Table S1 contains the scRNA‐seq metrics. Table **S2**  Supplementary Table S2  Click here for additional data file
Genes (200): ABCB1, ABCC9, ACTA2, ADAMTS1, ADGRA2, ADGRF5, ADGRL4, ADIRF, AGRN, AIF1L, ANGPTL4, APOD, APOLD1, ASPN, ATP1A2, ATP1B2, BCAM, BEX3, BGN, CA4, CACNA1H, CALD1, CAV1, CAV2, CAVIN1, CD248, CD320, CD34, CDH11, CDH5, CDH6, CFH, CGNL1, CLDN5, CLEC3B, CLVS2, CNN3, COBLL1, COL12A1, COL14A1, COL18A1, COL4A1, COL4A2, COL4A3, COL4A4, COL6A1, COL6A2, COX4I2, COXFA4L2, CSPG4, CSRP2, CYYR1, DCN, DLC1, DOCK6, EBF1, ECM2, EDN3, EDNRA, EFEMP1, EFHD1, EHD2, EMCN, EPAS1, EPHX1, ESAM, FAM107A, FAM13C, FBLN1, FCN3, FERMT2, FHL5, FLT1, FOLR1, FOXC1, FOXF2, FOXQ1, FOXS1, FREM1, FRZB, FXYD1, GALNT15, GJA4, GJC1, GP1BB, GPER1, GPRC5C, GRM3, GUCY1A2, HIGD1B, HLF, HTRA3, IGF2, IGFBP5, IGFBP7, ITGA7, ITIH5, JAM2, JCAD, KANK3, KCNE4, KCNJ8, KCNT2, KCTD15, KLHL23, LAMA2, LAMA4, LAMC3, LHFPL6, LIFR, LIMS2, LMCD1, LUM, MAP1B, MCAM, MECOM, MGP, MPDZ, MUSTN1, MXRA8, MYH11, MYL9, MYLK, MYO1B, NCKAP1, NEBL, NELL2, NFASC, NHERF2, NOTCH3, NR2F1, NR2F2, OGN, PCP4, PDE2A, PDE5A, PDGFRB, PEAR1, PGF, PLCB4, PLCE1, PLS3, PLXDC1, PODXL, PPP1R14A, PREX2, PROM1, PTH1R, PTN, PTPRB, PTPRG, PTPRK, RAMP3, RAPGEF4, RAPGEF5, RBPMS, RERGL, RGS4, RGS5, RGS7BP, RNASE1, RNF152, RUNX1T1, S1PR3, SEPTIN4, SERPINH1, SGCE, SGIP1, SLC13A4, SLC2A1, SLC2A12, SLC30A10, SLC38A11, SLC38A3, SLC39A12, SLC6A1, SLC6A12, SLCO1A2, SORBS2, SOX17, SOX18, SRARP, SRPX, SULT1C4, SYNM, TAGLN, TBX2, TBX3, TCIM, TINAGL1, TM4SF1, TM4SF18, TMEM132C, TMTC1, TNXB, TTR, WFDC1, ZIC1, ZIC2, ZIC4

Column: JLB-112-969-s005.xlsx-Supplemental_Table_3A-CLUSTER_4
Caption: up‐regulated DEGs in nonmyeloid clusters 7 and 9 compared with the other clusters. Table **S3**  Supplementary Table S3  Click here for additional data file
Genes (2281): A4GALT, AAAS, AASDH, ABAT, ABCB4, ABCB8, ABCC10, ABCC3, ABCC4, ABCC5, ABHD1, ABHD10, ABHD14B, ABHD17B, ABHD6, ACADM, ACADSB, ACAP3, ACAT1, ACAT2, ACKR3, ACO1, ACOT13, ACOT2, ACP6, ACRBP, ACSF2, ACSM3, ACSM5, ACSS1, ACTB, ACTL6A, ACTN1, ACTR10, ACTR1B, ACTR3, ACTR6, ACVR2B, ACY3, ADAM28, ADAMDEC1, ADAP2, ADCK2, ADGRB3, ADGRE1, ADGRE5, ADGRG1, ADGRG3, ADI1, ADORA2A, ADORA3, AEN, AGA, AGAP2, AGFG1, AGFG2, AGO2, AGPAT5, AHI1, AHNAK, AHSA1, AIFM1, AIMP1, AK3, AK6, AKAP12, AKAP7, AKIP1, AKR1B1, AKR7A2, AKT1S1, ALAD, ALDH1B1, ALDH2, ALDH6A1, ALDH9A1, ALG1, ALG12, ALMS1, ALOX5, ALOX5AP, ALYREF, AMACR, AMPD2, ANAPC16, ANAPC7, ANGEL1, ANGPTL6, ANK1, ANKH, ANKRD10, ANKRD13D, ANKRD23, ANKRD28, ANKRD37, ANKRD46, ANKRD9, ANP32A, ANXA4, ANXA5, AOAH, AP1S1, AP3S1, AP3S2, AP4M1, AP5M1, APCDD1, APEX1, APEX2, APH1A, APIP, APMAP, APOBEC3A, APOBEC3B, APOBEC3D, APOBEC3F, APOE, APOH, APOL2, APOL6, APPL1, APRT, ARAP1, AREG, ARHGAP10, ARHGAP18, ARHGAP22, ARHGAP25, ARHGAP26, ARHGAP29, ARHGDIB, ARHGEF12, ARID5A, ARL13B, ARL3, ARL4C, ARL6IP5, ARMC1, ARMC10, ARMC6, ARMCX2, ARPC2, ARPC3, ARPC5, ARPIN, ARRDC2, ARRDC4, ARSD, ARV1, ASB1, ASB3, ASF1A, ASRGL1, ASTN1, ASTN2, ATAD5, ATG101, ATG3, ATG4A, ATP13A3, ATP1B1, ATP2B1, ATP5F1A, ATP5F1C, ATP5MC1, ATP5MC3, ATP5MG, ATP5PO, ATP6AP2, ATP6V1D, ATP8B4, ATP9A, ATPAF1, ATXN10, AXL, AZU1, B3GALNT1, B3GLCT, B3GNT5, BAG3, BAK1, BANF1, BATF3, BBS5, BCAT2, BCKDHB, BCKDK, BCL2, BCL2L11, BCL2L13, BCL3, BCL6, BCL9, BCO2, BCR, BEND5, BEND7, BEST1, BEX4, BGLAP, BHLHE40, BHLHE41, BICDL2, BIK, BIRC3, BIRC7, BLMH, BLNK, BLOC1S2, BLOC1S5, BMF, BMI1, BMP2K, BMP8B, BMPR1A, BNC2, BOC, BOLA1, BPHL, BRD1, BRF2, BRINP2, BRK1, BRMS1L, BSCL2, BSPRY, BST2, BTBD3, BTD, BTF3, BTF3L4, BTG2, BUD13, C1GALT1C1, C1QA, C1QB, C1QBP, C1QC, C1QTNF3, C1QTNF5, C2CD4B, C3, CABLES1, CACNA1B, CACNA1G, CACNB4, CACYBP, CALB2, CALCRL, CALHM2, CALHM6, CAMK1, CAMK1D, CAMK2G, CAMKK1, CAMP, CAMSAP2, CAND1, CAP1, CAPN11, CAPN3, CAPZA2, CARD16, CARHSP1, CASD1, CASP5, CASP6, CASP8, CAVIN3, CBFA2T3, CBR3, CBX1, CBX4, CBX5, CC2D2A, CC2D2B, CCDC117, CCDC125, CCDC127, CCDC13, CCDC137, CCDC181, CCDC186, CCDC33, CCDC34, CCDC38, CCDC51, CCDC68, CCDC7, CCDC88C, CCK, CCL15, CCL3, CCL4L1, CCL5, CCM2L, CCNB1, CCND1, CCND3, CCNDBP1, CCNG1, CCNI, CCNL1, CCR1, CCSER1, CCT2, CCT3, CCT4, CCT5, CCT6A, CCT7, CCT8, CD177, CD180, CD1B, CD1D, CD244, CD274, CD276, CD2BP2, CD300A, CD300E, CD300LG, CD302, CD3D, CD3G, CD44, CD48, CD59, CD5L, CD69, CD72, CD79B, CD80, CD84, CD8A, CDC123, CDC25B, CDC34, CDC42, CDCA8, CDCP1, CDH13, CDH23, CDH26, CDHR5, CDIP1, CDK2, CDK5, CDKN1A, CDKN1C, CDKN3, CDPF1, CDV3, CDYL2, CEACAM4, CEBPB, CEBPZOS, CELF4, CENPA, CENPF, CENPH, CENPK, CENPL, CENPN, CENPQ, CENPV, CEP19, CEP63, CEP85, CETN2, CETN3, CETP, CFAP36, CGREF1, CGRRF1, CHAF1B, CHCHD10, CHCHD6, CHD1L, CHD2, CHD7, CHIC1, CHMP7, CHN1, CHORDC1, CHPT1, CHRNB1, CHST14, CHST5, CHTF18, CHURC1, CIAO2A, CIAPIN1, CIMAP1B, CIPC, CISD1, CITED2, CKB, CKS1B, CLCF1, CLDN7, CLEC12A, CLIC2, CLIC5, CLIP4, CLN5, CLNS1A, CLSTN3, CLTA, CMAS, CMBL, CMC2, CMKLR1, CMPK1, CMPK2, CMSS1, CMTM2, CMTM7, CMTR2, CMYA5, CNBP, CNDP2, CNRIP1, COA1, COASY, COL5A1, COL6A1, COMMD10, COMMD3, COMMD5, COMMD8, COPS3, COPS4, COQ2, COQ5, COQ7, COQ9, CORO2A, COX11, COX14, COX16, COX5A, COX6B2, COX6C, COX7A2L, COXFA4, CPD, CPED1, CPNE3, CPNE5, CPNE8, CPQ, CPT1A, CPT2, CPVL, CR1, CRAT, CREB3L2, CREB3L4, CREBL2, CREG1, CRIM1, CRIPT, CRLF2, CRY1, CRYBA4, CRYBB1, CRYZL1, CSGALNACT1, CSNK1G2, CSNK2A1, CSRP1, CST3, CTDSPL, CTNNA3, CTNS, CTSF, CTSL, CTSS, CTSW, CTTN, CTTNBP2, CTTNBP2NL, CTU2, CUEDC1, CUTA, CUTC, CWF19L1, CXCL14, CXCL16, CXCL8, CYB5A, CYP1B1, CYP27A1, CYP2R1, CYP3A5, CYREN, CYSLTR1, D2HGDH, DAAM1, DAB1, DAB2, DACH1, DACH2, DAPP1, DBF4, DBNDD2, DBP, DCHS1, DCLRE1A, DCN, DCTPP1, DCUN1D2, DCUN1D5, DDIT4, DDOST, DDT, DDX51, DDX60, DECR1, DELE1, DENND1C, DENND2D, DEPP1, DEPTOR, DERA, DERL1, DERL3, DESI2, DET1, DEXI, DFFA, DFFB, DGAT1, DGCR6, DGKE, DHCR24, DHPS, DHRS9, DHRSX, DHX32, DHX58, DIMT1, DKC1, DLAT, DLG1, DMAC2L, DMTN, DNAAF19, DNAH17, DNAJB1, DNAJB11, DNAJB2, DNAJB6, DNAJC16, DNAJC18, DNAJC28, DNASE1L2, DNASE2B, DND1, DNM3, DNMT3A, DNTTIP2, DOCK9, DOK1, DPCD, DPEP2, DPH2, DPH5, DPP4, DPYSL2, DPYSL4, DR1, DSC2, DSCC1, DSE, DSP, DTD1, DTNB, DTWD2, DTYMK, DUSP12, DUSP5, DUSP8, DVL2, DYNC1I2, DYNC2LI1, DYNLL1, DYSF, E2F1, EARS2, EBPL, ECHDC1, ECI1, EDEM2, EEF1B2, EEF1E1, EFCAB7, EFCC1, EFNB1, EGFL6, EGFL7, EHBP1L1, EI24, EIF2AK2, EIF2B4, EIF2D, EIF2S1, EIF2S2, EIF3E, EIF3L, EIF4B, EIF4E, EIF4E2, EIF4E3, ELAVL4, ELL3, ELP1, ELP5, ELP6, EMC9, EMG1, EMILIN1, EMILIN2, EML1, EML6, EMP2, ENC1, ENG, ENPEP, ENTPD5, EPHB1, EPM2A, EPN2, EPOR, EPSTI1, ERAP2, ERC2, ERCC4, ERCC6L2, EREG, ERI2, ERLEC1, ERP29, ESD, ESRRG, ETFA, ETFDH, ETHE1, ETS2, ETV1, ETV5, EVL, EWSR1, EXOSC1, EXOSC7, EXT1, EXT2, EXTL2, F12, FAABTP, FADS1, FAH, FAIM, FAM114A1, FAM149A, FAM149B1, FAM151B, FAM162A, FAM167A, FAM171B, FAM174A, FAM177A1, FAM184A, FAM216A, FAM228B, FAM3B, FAM50B, FAM89A, FAM89B, FANCF, FARP1, FAT1, FBP1, FBRSL1, FBXO34, FBXO4, FBXO7, FBXW7, FBXW8, FCGR1A, FCGR2B, FCRL3, FDFT1, FEN1, FER, FEZ2, FGFR1, FGFR1OP2, FGL2, FHL1, FHL3, FIBP, FKBP4, FLNA, FLOT1, FLOT2, FLT1, FLVCR2, FLYWCH2, FMNL1, FMO5, FN1, FNBP1L, FNTA, FOLR2, FOSB, FOSL1, FOSL2, FOXK1, FOXO1, FPR1, FPR2, FRMD4A, FRMD4B, FRRS1L, FSCN1, FSTL1, FUNDC1, FUNDC2, FURIN, FUT8, FXN, FXR1, FZD2, G0S2, GABARAP, GABPB1, GABPB2, GAD1, GADD45G, GAL3ST4, GALNT13, GALT, GAMT, GARIN4, GART, GAS6, GASK1B, GATM, GCA, GCNA, GDE1, GDF15, GDI2, GEM, GEMIN6, GFOD1, GFPT2, GGA2, GGPS1, GHITM, GIMAP1, GIMAP2, GIMAP7, GINM1, GK, GKAP1, GLIPR1, GLIPR2, GLIS3, GLO1, GLRX, GLRX2, GLT1D1, GLT8D1, GM2A, GMPR2, GNA13, GNAI1, GNB4, GNB5, GNG12, GNG7, GNGT2, GNMT, GNPDA1, GNPDA2, GOLGA1, GOLIM4, GOLT1B, GON7, GORASP2, GOT1, GOT2, GPC4, GPD1L, GPHN, GPN1, GPR12, GPR137B, GPR155, GPR162, GPR180, GPR183, GPR20, GPR27, GPR34, GPR35, GPR63, GPR65, GPR75, GPRASP1, GPSM3, GRAMD2A, GRK2, GRK5, GRPEL2, GSN, GSR, GSTM4, GSTM5, GSTT2B, GSTZ1, GTF2A2, GTF2H3, GTF2H4, GTF3A, GTSF1, GYG1, GZF1, GZMK, HACD1, HACD3, HACL1, HACL2, HADHB, HAUS4, HAVCR2, HBEGF, HBQ1, HCRT, HDAC1, HDAC10, HDAC4, HDDC2, HDDC3, HDHD2, HDHD3, HEBP1, HEBP2, HECW2, HEG1, HELZ2, HERC5, HERC6, HES4, HES6, HEXA, HEXB, HEXIM1, HIBADH, HIBCH, HIC1, HIF1A, HIGD1A, HIKESHI, HINT1, HINT2, HIVEP1, HIVEP2, HK3, HLA-A, HLA-DMA, HLA-DMB, HLA-DPB1, HLA-DQB1, HLA-DRA, HLA-DRB5, HLTF, HMGN3, HNMT, HNRNPA1, HNRNPF, HOMER3, HOXA10, HOXA9, HOXB4, HOXB7, HPGDS, HRH2, HS6ST1, HSD17B11, HSD17B12, HSD17B4, HSDL2, HSH2D, HSP90AA1, HSP90AB1, HSP90B1, HSPA14, HSPA1A, HSPA4, HSPA4L, HSPA6, HSPA8, HSPBAP1, HSPD1, HSPE1, HSPH1, HTATIP2, HTRA1, HVCN1, HYAL2, HYAL3, HYLS1, HYPK, IAH1, ICAM4, ICE2, ICMT, IDH2, IER5, IER5L, IFFO2, IFI27, IFI44, IFI44L, IFI6, IFIT1, IFIT2, IFIT3, IFIT5, IFITM10, IFT27, IFT52, IGBP1, IGF1, IGF1R, IGFBP6, IGFBPL1, IGSF8, IKBIP, IKZF4, IL11RA, IL13RA1, IL18, IL18RAP, IL1R1, IL27, IL27RA, IL6ST, IL7R, IMMT, IMP3, IMPDH1, INAFM2, INCENP, ING4, INIP, INKA1, INPP4B, INPP5A, INPP5B, INSIG1, INTS14, INTU, IPO5, IQCN, IRF2BP1, IRF7, IRF9, IRS2, ISG15, ISL2, ISOC1, ITGA9, ITGAD, ITGAE, ITGAL, ITGB1, ITGB5, ITM2B, ITM2C, JADE2, JADE3, JAGN1, JAM2, JAM3, JAML, JARID2, JDP2, JKAMP, JPH1, JPT1, JTB, JUND, JUP, KAT8, KATNBL1, KBTBD12, KBTBD4, KCNC3, KCNG1, KCNG2, KCNG3, KCNJ10, KCNK13, KCNK6, KCNMB1, KCNMB4, KCNN3, KCNQ3, KCTD20, KDELR1, KDELR3, KEAP1, KHDRBS3, KHK, KHSRP, KIAA0586, KIF15, KIF20B, KIFAP3, KIN, KLF13, KLF16, KLF2, KLHDC10, KLHL22, KLHL26, KLHL27, KLHL5, KMO, KNOP1, KPNA2, KRABD4, KRCC1, KREMEN2, KRR1, KSR1, KYAT1, L1TD1, L3HYPDH, LACTB2, LAMB3, LAMP3, LAMTOR1, LAMTOR5, LANCL1, LAP3, LAPTM4A, LAPTM4B, LARGE1, LCLAT1, LDAH, LDHB, LDLRAD4, LEPROT, LETMD1, LFNG, LGALS8, LHFPL1, LHFPL2, LHPP, LILRA4, LILRA5, LILRB1, LIMK1, LIN9, LIPA, LIPM, LIPT1, LIX1L, LMAN1, LMAN1L, LMAN2L, LMNA, LMTK1, LNPK, LONP2, LONRF3, LOXHD1, LOXL3, LPAR5, LPCAT2, LRATD2, LRCH4, LRIF1, LRIG1, LRIT3, LRP11, LRR1, LRRC10B, LRRC14, LRRC20, LRRC28, LRRCC1, LSM1, LSM10, LSM12, LSM14A, LSM2, LSM4, LSM6, LTA4H, LTB, LTC4S, LY6D, LY86, LYAR, LYN, LYNX1, LYPD2, LYPD5, LYSMD2, LYVE1, MAF, MAGED2, MAMDC4, MANBA, MANBAL, MANEA, MAP1A, MAP2, MAP2K2, MAP3K8, MAP4K4, MAP7D1, MAPDA, MAPK6, MAPRE3, MAVS, MBD2, MBOAT4, MBOAT7, MCAT, MCF2, MCF2L, MCOLN2, MCTP1, MCUB, MDH1, MDH2, MED12L, MED18, MED20, MED30, MED7, MEF2D, MEGF9, MEIG1, MERTK, MESD, MET, METRNL, METTL18, METTL22, METTL23, METTL2A, METTL9, MFAP1, MFF, MFGE8, MGMT, MGST3, MICU3, MIDN, MIF4GD, MINPP1, MIPEP, MKRN2, MLH1, MLKL, MLXIPL, MMAB, MMADHC, MMEL1, MMP2, MMP25, MMP28, MMUT, MN1, MNT, MOB1B, MOGS, MOK, MORN2, MOSPD1, MOV10, MOV10L1, MPC2, MPG, MPHOSPH9, MPI, MPO, MPP7, MPPE1, MPST, MPZL2, MRC1, MRNIP, MRRF, MRTFB, MS4A4A, MSH2, MT1E, MT1M, MT1X, MT2A, MTA2, MTA3, MTCL2, MTFMT, MTFP1, MTFR1, MTFR1L, MTHFD1L, MTHFS, MTO1, MTPN, MTSS2, MTUS1, MUSTN1, MX1, MX2, MXD3, MXRA7, MYC, MYCBP, MYF6, MYH14, MYL11, MYL12A, MYO15B, MYO6, MYO9A, MYOM1, MZT1, N4BP1, N4BP2, NAB1, NAGA, NAGLU, NANOS3, NAP1L5, NAPEPLD, NAPRT, NAV2, NAV3, NAXE, NBEAL2, NCAM1, NCEH1, NCF2, NCK1, NCKAP5, NCOA7, NCSTN, NDEL1, NDFIP1, NDFIP2, NDRG3, NDUFA1, NDUFA10, NDUFA8, NDUFA9, NDUFAB1, NDUFAF4, NDUFAF6, NDUFB10, NDUFB2, NDUFB5, NDUFC2, NDUFS2, NDUFS3, NDUFS4, NDUFV1, NDUFV2, NEBL, NECAP2, NECTIN4, NEDD4L, NEDD9, NEFL, NEGR1, NEK3, NEK6, NENF, NEU3, NEURL1B, NEURL3, NEURL4, NF2, NFAT5, NFATC2, NFIL3, NFIX, NFKB1, NFKBIL1, NFKBIZ, NFU1, NFYA, NGRN, NHSL2, NICN1, NINJ2, NIPA1, NIT1, NKAPL, NKD2, NKX6-2, NLRC4, NLRP3, NMB, NME4, NME7, NMNAT3, NMRK1, NMT1, NOCT, NOL4L, NOP16, NOTCH1, NPHP3, NPM1, NR2F6, NR4A1, NRG2, NRGN, NRN1, NRP2, NSA2, NSL1, NSUN4, NT5C, NT5C3B, NT5DC1, NTRK2, NUAK2, NUB1, NUDC, NUDCD1, NUDCD2, NUDT14, NUDT16, NUDT22, NUDT6, NUDT7, NUP35, NUP42, NUP62, NUP62CL, NUPR1, NXN, NXT2, OARD1, OAS1, OAS2, OAS3, OASL, OAT, ODC1, OLA1, OLFML3, OLIG1, OMA1, OSBPL11, OSGEPL1, OSM, OSTC, OTULINL, OXCT1, OXER1, P2RY11, P2RY12, P2RY13, P2RY6, P4HA1, PA2G4, PADI3, PADI4, PAFAH2, PAGE3, PAGR1, PALD1, PALLD, PANK1, PARD6B, PARK7, PARL, PARP12, PARP14, PARP4, PCBD1, PCDH12, PCED1B, PCMT1, PCOLCE, PCOLCE2, PCYOX1, PDCD10, PDCD11, PDCD1LG2, PDCD2, PDCD2L, PDCD4, PDCL3, PDE3B, PDE4B, PDE4D, PDE8B, PDGFB, PDHA1, PDHB, PDIA3, PDIA5, PDK2, PDK3, PDRG1, PDSS2, PEBP1, PECR, PEPD, PER1, PET117, PEX2, PEX3, PFAS, PGK1, PGM1, PGM5, PHACTR1, PHACTR4, PHB2, PHETA1, PHF5A, PHYHD1, PIAS3, PIEZO1, PIGA, PIGB, PIGF, PIGP, PIGT, PIK3IP1, PIK3R3, PILRB, PIM3, PINK1, PIPOX, PITPNM1, PKDCC, PLA1A, PLA2G12A, PLA2G2C, PLA2G2F, PLA2G7, PLA2R1, PLAAT2, PLAC8, PLAG1, PLAT, PLAUR, PLCB3, PLD1, PLEC, PLEKHA5, PLEKHF1, PLEKHG1, PLEKHG2, PLEKHH2, PLK3, PLLP, PLSCR1, PLXDC2, PLXNA2, PLXNB2, PLXNC1, PM20D2, PMEPA1, PML, PMP22, PMPCB, PMVK, PNMA8B, PNOC, PNPLA4, PNPLA7, PNPLA8, POLB, POLE3, POLM, POLR1E, POLR2G, POLR2H, POLR3C, POLR3F, POLR3GL, PON2, POP1, POP5, POP7, POPDC3, PPA1, PPA2, PPAN, PPARGC1B, PPCS, PPID, PPIE, PPIH, PPIL1, PPIL3, PPM1K, PPM1N, PPP1CC, PPP1R10, PPP1R12B, PPP1R14B, PPP1R16B, PPP1R18, PPP1R3G, PPP1R9A, PPP2R3C, PPP2R5D, PPP4R2, PPP6C, PPT1, PPT2, PRAG1, PRCP, PRDM8, PRDX1, PRDX4, PRDX6, PRICKLE3, PRIM1, PRIMPOL, PRKAB2, PRKACB, PRKCH, PRKD3, PRKX, PRLH, PRMT1, PRMT3, PROS1, PRPS2, PRPSAP2, PRR7, PRRG1, PRSS16, PRSS57, PRTFDC1, PRXL2A, PRXL2C, PSMA2, PSMA4, PSMA5, PSMB2, PSMB9, PSMC1, PSMD13, PSMD9, PSMG2, PSRC1, PTER, PTGDR2, PTGER2, PTGES, PTGES3, PTGIR, PTGS1, PTH1R, PTP4A3, PTPDC1, PTPN1, PTPRA, PTPRJ, PTPRM, PTPRO, PURB, PUS1, PUS3, PUS7, PXDC1, PXMP4, PYGB, PYGO2, PYM1, PYROXD1, QDPR, QKI, QPCT, QPRT, QRSL1, QTGAL, QTRT1, RAB14, RAB20, RAB28, RAB34, RAB39A, RAB3IL1, RAB44, RAB4A, RAB6B, RAB8B, RABAC1, RACGAP1, RAD17, RAD51AP1, RAD51C, RAD51D, RAE1, RALGDS, RALGPS1, RAMP1, RAMP2, RAN, RANGRF, RAP1A, RAPSN, RARRES2, RASGEF1A, RASGEF1C, RASGRP3, RASSF4, RBL2, RBM38, RBM43, RBMX2, RCBTB1, RCBTB2, RCL1, RCN2, RCN3, RCOR1, RCOR2, RCSD1, RDH11, RDH14, REC8, RECK, RECQL, RECQL4, REEP5, REPIN1, RETREG3, RFC2, RFC5, RFX2, RGCC, RGMB, RGS1, RGS10, RGS12, RGS16, RGS17, RGS3, RGS9, RGS9BP, RHCE, RHEBL1, RHOH, RHOU, RIDA, RIGI, RILPL1, RIMKLB, RIN1, RINL, RIOK2, RIPOR1, RMDN1, RMI1, RNASE4, RNASEH1, RNASET2, RND1, RNF113A, RNF115, RNF168, RNF169, RNF175, RNF19B, RNF2, RNF213, RNF217, RNF25, RNF5, RNFT1, RORA, RP9, RPA1, RPAIN, RPF1, RPP21, RPP25L, RPP38, RPP40, RPS6KA1, RPUSD3, RRP9, RSAD2, RSBN1, RSPH9, RTCB, RTP4, RUBCNL, RUVBL1, RWDD1, RWDD4, RXRA, S100A13, S100A6, S100A8, S100A9, S100PBP, S1PR4, SALL1, SAMD12, SAMD13, SAMM50, SAP30, SAPCD2, SAT2, SAYSD1, SBNO2, SCAMP5, SCARB1, SCCPDH, SCD5, SCFD2, SCIN, SCML1, SCML4, SCN1B, SCOC, SDC3, SDHA, SDHAF2, SDR39U1, SEC11A, SEC11C, SELENBP1, SELENOH, SELENOW, SELPLG, SEMA5B, SEMA6A, SEMA7A, SENP8, SEPTIN11, SEPTIN8, SERBP1, SERPINB1, SERPINB9, SERPINF1, SESN2, SESN3, SETD4, SF3A3, SFMBT2, SFXN4, SGCB, SGF29, SGSM2, SH3RF3, SHC2, SHISAL1, SHMT2, SHQ1, SIGLEC1, SIGLEC11, SIGLEC14, SIGLEC5, SIGMAR1, SIK1, SIK3, SIRT1, SIRT5, SKA2, SKAP2, SKIL, SLC12A4, SLC15A2, SLC15A3, SLC16A6, SLC16A7, SLC16A8, SLC18B1, SLC1A3, SLC22A17, SLC25A11, SLC25A20, SLC25A26, SLC25A29, SLC25A3, SLC25A30, SLC25A35, SLC25A37, SLC25A4, SLC25A5, SLC27A1, SLC29A1, SLC29A3, SLC2A11, SLC2A5, SLC2A6, SLC2A8, SLC30A7, SLC31A2, SLC33A2, SLC35A5, SLC35E4, SLC39A1, SLC39A11, SLC39A3, SLC44A1, SLC45A4, SLC46A1, SLC49A4, SLC51A, SLC52A1, SLC5A10, SLC5A6, SLC67A2, SLC6A8, SLC7A5, SLC7A9, SLCO2B1, SLCO3A1, SLCO4A1, SLFN11, SLIT2, SLITRK4, SMARCB1, SMARCD1, SMC2, SMCHD1, SMIM10, SMIM20, SMIM26, SMIM3, SMOX, SMPD3, SMS, SMUG1, SNAPIN, SNRPD3, SNTB1, SNX12, SNX17, SNX21, SNX22, SNX3, SNX7, SOAT2, SOBP, SOCS2, SOCS3, SOCS6, SORL1, SORT1, SOX7, SPACA9, SPAG5, SPATA13, SPATA33, SPC25, SPCS1, SPDL1, SPECC1, SPHK1, SPIC, SPINT1, SPINT2, SPNS2, SPNS3, SPOUT1, SPP1, SPR, SPRED1, SPRY1, SPRY2, SPRYD7, SQOR, SRD5A1, SRD5A3, SREK1IP1, SRFBP1, SRGAP3, SRR, SSBP2, SSPN, SSR2, SSR3, SSRP1, ST13, ST3GAL5, ST6GALNAC3, ST6GALNAC4, ST6GALNAC6, ST8SIA1, STAC3, STAMBPL1, STAT1, STIP1, STK16, STK17A, STK17B, STOM, STRBP, STX10, STX5, STYXL1, SUCLA2, SUCLG1, SUCNR1, SUGP2, SUGT1, SUMF1, SUMO2, SUN2, SUSD3, SWI5, SYN1, SYNDIG1, SYNE3, SYNJ2, SYP, SYPL1, SYT17, SYT6, SYTL1, TACO1, TACR2, TADA2A, TAF12, TAF5, TAGLN2, TAL1, TAMM41, TANC1, TAPBPL, TBCB, TBX10, TCEANC, TCEANC2, TCIRG1, TCTN1, TECPR1, TECR, TEFM, TENM4, TENT5A, TES, TFAM, TFDP2, TFPI2, TGFBR3L, TGM2, THAP1, THAP10, THAP3, THBS1, THEMIS2, THTPA, THYN1, TIAM1, TICAM1, TICAM2, TIFA, TIFAB, TIMD4, TIMM13, TIMM17A, TIMM21, TIMM22, TIMM44, TIMM8B, TIMM9, TIMMDC1, TIMP1, TIPE2, TIPE3, TJP1, TKT, TLCD2, TLN2, TLR1, TLR2, TLR6, TLR7, TM2D2, TM4SF19, TM4SF5, TM7SF3, TM9SF1, TMBIM4, TMCO1, TMED2, TMED3, TMEM102, TMEM107, TMEM119, TMEM120A, TMEM126A, TMEM128, TMEM132E, TMEM135, TMEM140, TMEM143, TMEM144, TMEM14A, TMEM14C, TMEM150A, TMEM150B, TMEM150C, TMEM154, TMEM168, TMEM176A, TMEM176B, TMEM184C, TMEM187, TMEM191C, TMEM203, TMEM204, TMEM219, TMEM220, TMEM229B, TMEM230, TMEM237, TMEM254, TMEM258, TMEM259, TMEM263, TMEM273, TMEM35B, TMEM41A, TMEM50B, TMEM59, TMEM60, TMEM68, TMEM69, TMEM70, TMEM71, TMEM91, TMEM9B, TMIGD3, TMLHE, TMOD2, TMPRSS13, TMSB15B, TMX1, TMX2, TNFAIP2, TNFAIP3, TNFAIP6, TNFAIP8, TNFRSF19, TNFSF10, TNFSF12, TNFSF14, TNIP1, TNK2, TOMM34, TOMM6, TOMM70, TOP1MT, TOR1A, TP53, TP63, TPCN2, TPD52, TPI1, TPK1, TPRG1L, TPT1, TRAK2, TRAM1, TREM1, TREM2, TREML1, TRIL, TRIM25, TRIM47, TRIM68, TRIM7, TRIP6, TRIQK, TRMT10A, TRMT2B, TRNP1, TRPM8, TRPS1, TRPT1, TSFM, TSKS, TSLIG3A, TSPAN3, TSPAN32, TSPAN5, TSPAN7, TTC28, TTC32, TTC33, TTC5, TTF2, TTYH3, TUBA8, TUBB2B, TUSC1, TXNDC12, TXNDC15, TXNDC9, TXNL1, TYMS, TYW3, UBA2, UBA5, UBA6, UBA7, UBALD2, UBE2F, UBE2T, UBE2W, UBIAD1, UBL4A, UBLCP1, UBR3, UBXN8, UFC1, UFSP2, UGDH, UGP2, ULK1, ULK4, UMODL1, UNC50, UPF3B, UPK3A, UQCRC2, UQCRH, URB1, USHBP1, USP18, USP25, USP54, UTP11, UXS1, VAMP8, VAPB, VASH1, VCAN, VDAC1, VDAC3, VEGFA, VEGFB, VMA22, VMP1, VOPP1, VPS18, VPS25, VPS29, VPS33A, VPS54, VSIG4, VSIG8, VWA8, WBP1L, WDR12, WDR41, WDR53, WDR73, WDR76, WFIKKN2, WLS, WNT16, WNT5A, WNT5B, XAF1, XPA, XRCC2, XYLT2, YBX1, YBX3, YEATS4, YIPF1, YIPF4, YIPF5, YPEL5, YTHDF1, YWHAB, ZBTB18, ZBTB21, ZBTB35, ZBTB37, ZBTB38, ZBTB7A, ZC2HC1A, ZC3H12B, ZC3H6, ZCCHC2, ZDHHC14, ZDHHC18, ZDHHC21, ZEB1, ZFAND2A, ZFP30, ZFP62, ZFP69, ZFP82, ZFYVE19, ZFYVE21, ZHX2, ZMAT1, ZMIZ2, ZMYND15, ZNF134, ZNF140, ZNF146, ZNF17, ZNF181, ZNF197, ZNF217, ZNF22, ZNF225, ZNF232, ZNF256, ZNF260, ZNF284, ZNF300, ZNF316, ZNF318, ZNF32, ZNF322, ZNF333, ZNF34, ZNF345, ZNF347, ZNF35, ZNF354A, ZNF354B, ZNF354C, ZNF385A, ZNF385D, ZNF398, ZNF467, ZNF473, ZNF501, ZNF516, ZNF554, ZNF567, ZNF576, ZNF583, ZNF595, ZNF596, ZNF605, ZNF616, ZNF677, ZNF691, ZNF703, ZNF709, ZNF766, ZNF77, ZNF770, ZNF787, ZNF790, ZNF792, ZNF808, ZNF846, ZNF91, ZNRF1, ZSCAN26, ZSWIM3, ZWILCH, ZWINT
